Source: Rummagene, which extracts columns of genes from supplementary tables. Genes are given as human symbols even where the study used another organism, and not in the table's order.

Genes (10): CDH1, CDH2, S100A4, SNAI1, SNAI2, TWIST1, TWIST2, VIM, ZEB1, ZEB2
Column: pnas.2318871121.sapp.pdf-0-10ng_ml

Paper: PMC11665884
